Source: Rummagene, which extracts columns of genes from supplementary tables. Genes are given as human symbols even where the study used another organism, and not in the table's order.

Genes (7): ACVRL1, CD34, CD68, PECAM1, SMN1, STAT6, TP53
Column: v1.xml-Table_1-Marker

Paper: PMC13789637
